Paper: PMC12215401
Gene lists read by software from the paper's tables and supplementary files (Rummagene). Names were converted to human gene symbols, whatever the organism studied; row order is not kept.

Column: 41598_2025_Article_6454.nxml-Table_4-Gene
Genes (18): ASS1, FANCA, FANCI, EME1, ITGA11, ODC1, ASNS, COL6A1, PHGDH, PDK1, IRF1, RBKS, HMOX1, FLT1, COL4A1, GADL1, LEPR, VEGFA

Column: 41598_2025_6454_MOESM1_ESM.xlsx-Sheet1-Unnamed_1
Genes (59): UQCR11, ITGA1, SOD2, RUNX1, INSR, EME1, LEPR, COL6A1, FANCA, ODC1, PDK1, PRDX5, CACNB4, VEGFA, CHMP6, KRAS, CBL, AKT3, NDUFB2, PTEN, ASNS, THBS1, ACAA2, SOS1, ATG101, PPM1A, TLR4, GCDH, IRF1, A2M, FLT1, PPAT, SDSL, ABL1, PYCR3, NFE2L2, ASS1, NFKB1, MPC1, RBKS, GADL1, PHGDH, FNIP2, RB1CC1, ATF4, NME1, LDHB, COL6A3, UQCRQ, ATF7, LDHA, COL4A1, APOE, PRKAB2, IDH2, HMOX1, ITGB1, FANCI, ITGA11
